Paper: PMC7064412
Gene lists read by software from the paper's tables and supplementary files (Rummagene). Names were converted to human gene symbols, whatever the organism studied; row order is not kept.

Column: v1.xml-TABLE_1-Unnamed_0
Genes (7): ADH1A ADH1B ADH1C ADH4 ADH5 ADH6 ADH7

Column: v1.xml-TABLE_2-Unnamed_0
Genes (5): ADH1B ADH1C ADH4 ADH5 ADH7
